Source: Rummagene, which extracts columns of genes from supplementary tables. Genes are given as human symbols even where the study used another organism, and not in the table's order.

Genes (5): CFB CFP C9 C4A C3
Column: fnmol-10-00197.nxml--Factor
Caption: Table **1**  Local expression of complement factors in the healthy albino retina and RPE/choroidC1sCFBMBL-AMASP-1C3C4C9CFP

Paper: PMC5476694
